Paper: PMC12519880
Source: Rummagene, which extracts columns of genes from supplementary tables. Genes are given as human symbols even where the study used another organism, and not in the table's order.

Column: JHA2-6-e70163.nxml-TABLE_5-LAIPs_in_bulk_MRD
Genes (11): FCGR1A CD2 KIT CD36 CD99 IL3RA CD96 CD34 CD7 FUT4 CD38

Column: JHA2-6-e70163-s001.docx-2-Monoclonal_markers
Genes (8): CD244 CD36 KIT CD19 CD34 IL3RA CD96 PTPRC
